Paper: PMC6273439
Source: Rummagene, which extracts columns of genes from supplementary tables. Genes are given as human symbols even where the study used another organism, and not in the table's order.

Column: molecules-21-01711.nxml--Components
Caption: CF2/–CF–O (~292 eV) [32,33]. The concentrations of each carbonic component are presented below in **Table 2**  Positions and concentration of C1s components for CNW exposed to C2H2F4 and SF6 plasma, respectively(eV)C1C2C3C4C5C6C7
Genes (6): C2, C3, C4A, C5, C6, C7
